Gene lists read by software from the paper's tables and supplementary files (Rummagene). Names were converted to human gene symbols, whatever the organism studied; row order is not kept.

Genes (549): TRIM5 SLC31A1 SOAT1 TLR7 SLAIN1 TP53INP1 SERPINB1 ZNF254 RPS27L TATDN2 WDHD1 STK38 TTLL3 TTK VAV2 TRPC4AP SAP30 TBC1D13 TP53INP2 TBC1D14 SLC9A9 ST8SIA1 SPC24 TAP2 TBL2 VMP1 TM2D3 TTPAL SLC37A4 SLC25A43 TRIP11 SUCLG2 ZNF808 TGIF1 TM7SF3 SNU13 SLC4A10 SLC35D2 ZBTB18 TOB1 UBQLN4 SLC22A4 SDF2L1 TRDMT1 RP2 TSPAN32 SCYL1 TOMM34 TNRC6B TAP1 SH3BP1 TPT1 ZYX SIK1 STK39 VDAC1 TRIM37 TMEM140 SLFN11 TPR SCAMP1 SMC3 TMEM123 TMEM237 SLC50A1 STAU2 SVOPL PRELID1 TUBB6 TMEM185A STMN1 TRPS1 SRGN SVIL TBC1D19 TLE4 SMC6 UCK2 SLC35E2B TMX2 SOCS2 XRCC5 SUN2 SDHB TNFAIP3 USP28 TOR2A SOX12 ZNF18 VEZT SLC29A2 TATDN3 TALDO1 SLC5A3 UBE2B TMF1 PSMA2 SEM1 TAPT1 STX5 ZNF438 SMDT1 TCF20 TEX30 TMEM268 TUG1 SPOP SPRED2 RPGR UBASH3A SDC4 ZNF319 ZNF385A UNC13D ZNF791 TMIGD2 TXNRD2 STOML2 SLC33A1 TRRAP UNKL UBE2G1 SRF WDR83OS SNX4 STARD4 SLC7A7 ZNF354C UHRF2 ZNF493 TMEM269 STAT4 ZBTB11 IFT54 SEC13 SNRNP40 SOCS3 SLFN12L UBE2N TRIB2 SLC39A10 TMEM204 STK40 TMEM8B TRIM44 ZFYVE1 SNX9 SNX2 TCF7 WDR41 UFL1 SMAD3 SLC35D4 SRXN1 SFT2D1 SRSF1 YTHDF3 SETD7 UPF3A SELENOH TMEM176A TCERG1 SUSD3 VWA7 SLC9A8 RNF34 SPN SERINC5 SPATA7 STK26 WDR82 RRAS2 SNRPD3 TCEA1 THUMPD2 SPIN4 ST3GAL2 ZNF789 TMC6 SLC23A2 SLC29A1 SERPINH1 VPS37C SH2D2A TAF7 SLIRP SMG1 TIAM2 TSSC4 TM9SF4 TMC8 VPS4B STK11IP ZDHHC14 UNC119 TGFBI VHL ZFYVE19 WASF1 TMEM39A SYS1 ZFHX3 TRAF2 TRABD SMARCB1 SYNJ1 TRIM56 ZBTB7A SNRK TSPO TMEM243 TBC1D16 SUV39H1 UBE2L3 SNX20 SYK TIMM23 TESC SYNM STX7 SS18L2 TNFSF13B SESN1 SPCS3 TRAT1 TESK1 VSIR SPRYD7 UBXN2B SMOX TNKS2 SMCHD1 RCN2 RPA3 TIAM1 TPK1 SARAF ST8SIA4 SFMBT2 STAM2 THRAP3 TDRD3 TOR1AIP2 SULT1B1 ZNF23 SRPK1 TPI1 SPATS2 TMEM41B TEX261 TFAP4 SERINC3 SLC25A13 SPG7 STAMBPL1 UBXN6 ZNF256 WHR1 SRGAP2 TMEM88 ZNF14 TUBG1 RUVBL2 TRIM8 TREM1 SEC63 SEC61G SREK1 SMAD1 RYK STARD9 RORA SNX15 SPRY1 TRIM21 TXK ZRANB1 SNX16 RNPEP SH3TC1 SUB1 ZSCAN16 TMEM71 SF3B4 TKTL1 TXNL4A SLC25A20 SRSF9 STT3A TMEM39B SMC4 TNF RTL8C SLFN12 TBC1D10C RHOQ TIRAP ULK3 UQCRQ TSPAN33 TOM1 TBX21 PSMC3 SAC3D1 ZNF260 TPP2 TMEM256 TMEM68 TANC2 SOCS7 SPCS2 TMIE TRAIP SP100 TSC22D1 ZFR2 TAOK3 SREK1IP1 SNTB2 TRERF1 TRAF3 THYN1 VPS11 ZC3H12A TRAM1 UTRN SOCS1 SLC25A36 TTC9C SH3BGRL3 TUBB2A SOAT2 TERF2IP TNPO2 USP33 STARD3 TFAP2E TBCEL STX6 UVRAG SRPRA TRIP10 STAM RAD51 TMCO6 RFC2 REEP5 STXBP3 ST3GAL1 SNAI3 TAPBP WBP1 TSC22D3 SQOR TAF8 ZNF691 SLC44A2 TMEM258 TAF6 YWHAH TLCD1 STRADA RDX STIM2 TADA3 TIPE1 RAD23B TM2D2 TMEM179B SLC20A1 ZDHHC12 STOM SPI1 ZMIZ2 TRIP4 TEP1 ROM1 SIGLEC10 TMEM164 STK4 TMEM106A UPP1 TESK2 TBP TUBD1 STAT6 SMIM14 TLR1 SRGAP3 SMNDC1 VCPKMT TAF1A TWNK SH3KBP1 TAF15 ZKSCAN1 SIPA1L2 TNIP1 TMA16 TFEB ZFP37 SGPP1 TFRC TIMM17B WDFY2 YIF1B SWAP70 STX1A TPST2 TASP1 TMEM63A TNFRSF1A WRNIP1 RILPL2 TIFA SHISA5 SLC16A13 ZFR TDP2 TOE1 SYNRG TMED9 ZNF529 TCP11L2 SHMT1 SKA1 SPTBN4 UBXN11 SRRM1 TNFSF4 SUN1 SETDB2 SRCAP SYTL1 SLC25A24 SLC12A7 TCEA2 TARBP2 TMEM64 TEC SND1 TNRC18 SPTBN1 SRPK2 ZMIZ1 TOMM40L TSC22D2 SNUPN VPS8 TNFRSF14 SKI TAB2 SGK1 UBLCP1 TRIM27 SLC3A2 ZNF184 SLC39A8 TMEM70 USP1 TNFRSF8 SRSF2 SDF4 TRAK2 TMED10 TSPAN4 ZNF507 ZNF428 TAX1BP1 XYLT1 SFI1 SCO2 SQSTM1 UBR1 STK17B ZFAND2A ZNHIT6 SGO2 WEE1 SFXN2 TAGAP PSMC4 ZNF362 SEMA4A SPPL2B SLC18A2 TBC1D2B SLK SIVA1 SENP8 UAP1L1 SYPL1 TRAFD1 SLC7A1 SLC25A44 TNFRSF11A ZDHHC13 RAB27A SLC35E4 S100A4 SPSB1 RCC1 TNXB SLC45A4 RFC5 SAV1 TAF4B TMEM176B SFT2D2 SNRNP35 TXNIP STYX SLC25A4 USP32 TPM2 UBXN2A TCF12 YPEL2 UTP3 REPS1 SERPINE2 SNAI1 TNFRSF18 SMAP1 SKP2 SURF1 SNAP47 SNRNP25 RFC4 ZNF710 ZFP30 STARD10 SLC31A2 TATDN1 TRIM47 TTC27 SHISAL2A UBE2E1 VMA12 STRADB UROS TMEM267 TUSC2 TYMS SMAD4 PSMG1 VRK2 ZNF569 TBC1D22B
Column: BLOODA_ADV-2025-015894-mmc3.xlsx-Gene_Sets-Unnamed_150

Genes (540): SNX2 SSBP2 ZBTB16 TMEM205 VEGFA VIPR2 PSMA1 SLC37A2 SFMBT1 SLC25A45 SLBP RFC2 STAT6 ST6GAL1 TSPAN6 SPSB3 RPL7L1 RNASEH2B SCD TBCC STK10 SYCE2 S100P TP53 TMF1 TRADD SESN1 RFC4 SLC25A5 TCN2 SIDT1 SLC4A8 SCML4 TDRD7 VPS37A SYCP2 UBR5 TIMM44 TTC33 SPC25 ZNF652 TBC1D24 SYTL3 SMIM14 SSRP1 SIAH2 STX6 TAPT1 SERPINB9 UHRF2 SIDT2 ZMIZ1 SSR3 ZNF18 TOR3A TBX21 TOLLIP TRAIP ZPR1 SMCO4 SSBP4 SUPT20H TEC ZNF592 ZNF23 TMEM64 ZFAND5 SLC35D4 WWOX ZDHHC14 STXBP3 ZNF217 SMG8 TBL2 SF3A3 UPB1 WDR44 SLC37A4 TRMT61A TCF4 SUSD1 SRFBP1 SMTN ZNF512B TAF1C SOCS5 PSMD1 SYNJ2BP TPST1 SLC26A2 PSMG1 TAF1A FASTKD4 SLC43A3 TRIM21 RPA2 SMAD3 SUFU TENM1 TGFB3 SLC4A7 TRIP4 TRIM47 TRIB2 TRIT1 TGIF1 TSC22D1 THOC5 SLC16A1 TMEM187 SLC35D1 TMEM258 SDC4 TAF7 SIRT4 TLR7 TK1 TRMT112 TIMP1 TUBGCP2 SPTAN1 TRIM25 SKI ST8SIA1 SIT1 UGP2 ZNF839 THEM6 SYPL1 SLC25A39 RFC5 ZFP62 SUN2 SERPINB6 VSIG4 ZMYM3 TNFRSF13C SUMO3 TRMT1 S100A10 ZDHHC23 SP100 SORD TMEM86B UBALD1 RUSC1 STIP1 TLR1 TGFBR2 THUMPD1 SMIM5 TRIM27 TEF STIM1 VIPR1 TFCP2 TAF4 TFIP11 UBQLN1 STK24 TAOK1 TAP1 USP53 ZNF33A SLC44A2 SLC52A2 TNF SREK1 SEC23IP TCF25 STOX1 SGK1 STARD4 TSPAN32 SPTLC1 TRAPPC8 SLC7A3 STOML2 WDR37 SMPDL3A UBN2 TXK SLC26A11 ST6GALNAC1 TOM1 TPP1 WDR45B SLC9A5 TRIM39 SUCO ZW10 SH3BGRL3 SEC61G SULF2 TMUB2 ZAP70 TUBB4B TMEM203 TOMM7 ZBTB14 SLC6A6 UTP4 UCHL3 SATB1 SLC1A5 RRP7A TTC27 TPM2 ZFYVE28 TRIM28 WDHD1 TBC1D14 SIN3B TOMM70 ZGRF1 SNX8 STXBP2 SPRED2 TMEM71 ZFP36L2 SOAT2 STX16 TCF3 TRMO WSB2 TRAFD1 TRMT2B SLC25A40 SAMM50 SEMA4A TIMM8B SMIM8 RCN2 TUBGCP3 TFAM TSPAN13 TNIP1 SYNM ZNF8 UBL3 SEC11C SH3BP1 ZNF708 TCHP TAP2 SP110 TOMM34 UBE2C TNFAIP6 SOCS1 SPIN4 TMEM231 TGS1 UQCR10 TNK2 TUBGCP5 TAPBP UBTD1 SUOX SNRNP25 SLC25A6 TIMM13 TBC1D10C YPEL3 TRIM26 WASF2 TACC1 TESC TUBB6 TNFAIP3 WASHC5 SMURF2 VPS50 TNIP2 SRSF4 TBC1D22A RRBP1 THOP1 SNRPD3 TMEM107 XPC TMEM97 ZNF598 SMCR8 SNRPA VPS37B VPS33A TRPM7 SRSF6 TSC22D3 SLC39A8 TMEM63A SPTSSA SMARCA5 SNX12 ZDHHC2 VAC14 TRIM61 STK11IP SDHB SNRPC XCL1 ZNF362 SMIM20 SUPT4H1 TTC9C THAP4 SKA3 SLA STARD10 THAP2 TMEM121 SMAD7 TRIM14 TMEM120B VANGL1 XBP1 RPGR WWP2 REEP5 ZSCAN26 UBA7 UBE2S ZNF496 SLC25A14 TBC1D4 VWA5A TMEM106C TRIM11 SNN SPSB1 TREM1 SVIL TOR1AIP2 SSNA1 TPRN TCEAL9 TMEM220 SMC4 SMYD5 SPINK2 SPNS1 TOP2A TPST2 TRIP10 SYTL2 TNRC6B TBC1D20 SLC35A5 TNFSF9 SEC23B SLC25A15 USP34 TRIM33 TMEM35B SH3YL1 SNX6 TRNAU1AP SPAG5 VMA12 TMEM80 TOB1 ZNF331 SNU13 TLK2 ZNF337 ZFX USF3 TRABD2A TMEM25 RRM1 SYAP1 TESK2 TROAP PSMA4 REPS1 TAGAP USP2 SQLE S100A11 ZNF75D VWA8 USP1 SUDS3 STX2 TRIP12 SLFN13 UQCRFS1 STAR TRIM32 RER1 USP54 TAOK2 SMC6 SEH1L TNFRSF1B SLC7A6OS SP2 TTL SMAD1 SH2D2A THEMIS2 TSGA10 UBE2L3 TTC39C TXNRD1 ZFP57 TNFSF10 SLC39A14 SWAP70 RIDA SRSF10 TCEA2 SSR1 UBE3C TSPAN14 SMARCC1 TSPYL1 TYROBP SORL1 RAB8B TBC1D32 TIMM8A SMIM13 TIAM1 USF2 ST3GAL5 SPCS1 SFXN2 SPINT2 TGFBI TIPARP USP31 TYSND1 SRI RPS6KA4 ST6GALNAC4 SERAC1 TAF13 SWI5 TBL1XR1 SHMT2 VAPA ZNF664 TCTA SLC12A7 SLC39A6 SGPL1 SFXN1 USP12 ZNRF1 STX17 TSPAN3 UBL7 THEMIS TMEM230 TJP3 SMPD1 TNFAIP2 WDR6 SKA2 SPHK1 TANC2 WDR82 SLC35F2 TBPL1 TMEM14C TP53INP2 TMEM8B SUPV3L1 SLCO3A1 TFEC STT3A VPS54 TCF19 SNX5 ST6GALNAC6 TTC3 TBP SRSF12 ZNF557 SLC25A22 STMN1 TMEM179B RIOX2 SLC19A2 SVBP SHISA5 ZBTB20 TMEM109 STAG3 TMEM184B SLC39A4 ZMYND11 TET3 TOM1L2 ROM1 TACC3 TSPAN4 SPOCK2 TMC8 UCK1 SELENOH SDR39U1 TRIB1 STX4 ZNF395 SRSF2 SYK SIPA1L2 SYT11 TTC22 TAX1BP1 TBC1D8 TPCN1 RAB1A SERPINI1 UROS TKT SLC25A1 ZNF721 STX7 TRIR TALDO1 TRAF2 TPRG1L SPC24 SLC16A6 STK4 WEE1 SOCS7 SMARCAL1 TNKS SLC5A3 VCAN TNFRSF18 SUPT16H SNX4 TMEM140 SHMT1
Column: BLOODA_ADV-2025-015894-mmc3.xlsx-Gene_Sets-Unnamed_151

Genes (528): TRIT1 TCP11L2 ZNF2 ZBTB20 TMEM123 SRA1 TNFRSF9 TNFAIP1 TESK1 SPRYD7 ZNF506 UTP18 RIOX2 SYNCRIP TSPOAP1 USP20 SYK ZNF395 TENM1 TBC1D14 VTN SAP30 THNSL1 TAF5 SPTSSA WDR19 SPTBN1 SH3GLB1 TBC1D9 SLC39A8 TUBB2A SMC2 TVP23B SUSD1 SRFBP1 TRIM25 ZNF614 SSR1 PTGIR SLC25A20 STAMBPL1 SLAMF1 TGFBRAP1 THAP7 TIPE2 TMEM176B TRAPPC10 RNASEH2A SSR3 TRIM26 TMEM42 SPTAN1 TRNAU1AP STT3A RFC4 UQCR11 ZNF792 TADA1 TADA3 USF3 TCTN3 TOPBP1 SMAD1 TBXAS1 TOR1B SMIM29 RRM1 SH2D2A UBE2B SUMO3 SPRY1 TMEM192 WAS SUV39H1 SNUPN TNFRSF25 XBP1 SNRPG TECPR1 SLC3A2 SEC23IP TBXA2R SLC35B3 ZNF682 TMEM68 RUVBL2 TCP1 TOP1MT SLC11A2 ZSCAN12 TMEM268 VTI1B SNAPIN WDR37 TTC3 TAPBPL SLC25A32 SNX17 SMAD3 PSMB5 ZFP36L2 ZFYVE21 ROM1 TMEM272 TAF7 SPOP SLC9A8 TRIM8 WASHC2A STX6 TBC1D1 ZMYM4 RNASEH2B TMEM147 TRABD2A TSC22D3 SKAP2 SUN2 SLC25A11 THYN1 ST8SIA4 TRIM28 SYNE2 TRIM11 TPST1 S100A13 SLC9A6 TMEM222 TBCB TWF1 TAF1D SLIRP SMC4 RBMXL1 SC5D TAB2 TRMT112 ZDHHC24 TPM2 THOC6 ZNF410 TAGAP ZNF292 XRCC6 VDR UFL1 SP110 XPO5 TRAPPC6A SLFN5 STAT5B TIMM8A TUFT1 URM1 SLC9A9 YPEL5 YBX1 TCF3 SNRPA TECR THOC1 STRAP THBS3 ST6GALNAC4 SUPT3H ZNF565 TBCEL SLC7A5 WASHC4 TRAK1 SETD6 WASF1 TANC1 SYAP1 WDR91 TLR4 TSPAN13 TRANK1 VSIR VPS29 TRIM37 TAF1 SLC44A1 PTRH2 WDR62 VPS54 TXNRD1 SCRIB RUNDC3B SLC7A1 TOX2 TRIM22 SLC43A3 SNAP29 TMEM259 TZMP1 SMIM3 ZFAND2A SYCE1L SNTB2 TTLL4 TRAM2 SPATA6 TRIP11 SIT1 SNX9 TPD52 ZNF687 SSB TEX14 TGFBR2 USP34 UGCG TIMM29 TXNDC16 WDR82 SMC6 TPP2 TCHP SYT2 UBR4 TMEM126A SMAD5 RNF14 ZNF703 RTCB TSC22D1 SQOR TBC1D19 TIRAP UBAC2 USP2 STAT4 ULK2 SH2D1A PSMA5 SLC25A51 TAPBP TSG101 ZNF846 TAF15 SLC25A22 UFD1 TMA7 SNRPD3 TRAF2 SMCO4 STARD10 USP25 SGPP1 TNFRSF4 TAF12 SPAG1 SENP3 TUBE1 ZNF200 UBE2A SMARCC1 SMS TAX1BP3 SERHL2 STX12 TAX1BP1 RORA UROS SKA3 TMX1 SHC1 UBXN11 SPAG9 WIPI1 SMARCAL1 SLC30A7 TNKS2 FYRD1 SOCS1 UBE2H WWC3 WDTC1 SPI1 TIMM10B SPTY2D1 TTYH3 UBXN2A TAF2 SLC16A3 TAF9B TMEM64 RSU1 TSPYL2 TMOD3 TRABD TMEM181 TSR2 TCEAL1 SIPA1L2 STAG1 SMC1A SWAP70 UBE2T TP53TG5 SEC13 VNN2 SRSF5 STAP2 SLC44A2 TOB1 STK38 TP53INP1 THG1L SRI USP14 SRM TMEM38B TRAP1 TEDC1 VPS9D1 TSPAN32 ZNF771 TSPAN33 TAOK1 VAC14 UBE4B SRP68 SEC22C SLC39A14 XCL2 ZKSCAN1 TCAIM TCF7 UBL4A RRAS STX10 TUBA1A TMEM107 TRAFD1 TSPAN3 TIMELESS TRADD TMEM9B TRIM14 TNRC6B TUFM TPRG1L TOB2 SS18L1 WIZ SSX2IP SLC26A2 SMAD7 ZBED3 SART3 TUBB6 UBL3 ST13 SIRT3 TSPAN15 STK25 FASTKD4 STAM SNX8 SLC25A26 TRIP6 SMU1 SLCO4A1 TIAM1 SHMT1 SLC39A6 SPIRE1 SNAI3 TRIM13 SSH3 STK17A ZFYVE19 TTC12 TARDBP SEMA4F UTP11 ZXDC ZWINT TRAPPC1 UNC45A TRMT1 STAU2 SLC36A1 SLC12A6 TPST2 UBB TM9SF1 TGIF1 ZNF263 TRPT1 TANC2 SNX29 TBCD VPS13C ST14 SPATS2 TFE3 SMN1 TRIO TES RNFT1 TAF6L SSNA1 TNRC18 TMSB10 TJP2 UTP14A TPGS1 TNXB SERPINB1 TMEM165 STAU1 TAF6 SLC35D4 SNX10 TIMM21 TMEM184B SHMT2 XPNPEP1 CDC50A TMEM60 ZNF436 SPC24 TIMM10 TRIB1 TEX9 TONSL TSPO SLC23A2 SLC35D1 TRPS1 SLC1A5 SRF STK26 RAC2 SPIDR TMEM208 TEX264 SSR2 SNRNP25 SPOCK2 SGCB STAT6 ZNF692 RFC5 TNFRSF1A TDRD3 ST3GAL1 SKI TSPAN14 TCEAL9 TSC1 ZNF22 YBX3 ST8SIA1 SP140 TSPYL4 TNFSF14 TERF1 ST7L ZDHHC5 SUPT20H TNFSF9 SPG21 TRIM27 SIVA1 SQLE TBC1D16 TMCC3 TNF TTC33 URB1 STK10 SLC2A6 SUPT4H1 TM2D3 SRSF7 TAP1 SMG1 SLU7 RFC2 SMPDL3A STK38L ZFAND5 TOR1AIP1 TCF12 TADA2A TMEM43 STOML2 ZBTB18 SUPT16H SFXN5 TAF1A TMEM87B SP4 SLAIN1 TMEM183A RMI1 TPCN1 ZFYVE26 SEC23B TMBIM1 SIGIRR TRIP4 SEC61A2 TRPC4AP ZNF268 SND1 TTC5 WDR35 TCF4 ZNF512 TTC39B TPR STMN1 ZNF784 ZFYVE1 TRPV2 TBC1D4 UGP2 TLR6 TMEM14C SLA2 XIAP USP38 UBE2E2
Column: BLOODA_ADV-2025-015894-mmc3.xlsx-Gene_Sets-Unnamed_152

Genes (512): TSPAN4 STAT6 SKAP2 THBD TBX21 SPON2 TRPT1 TLE2 SMURF2 TMCC1 SLC25A43 TBC1D10A STAT5B SNIP1 S100A4 TFRC THAP7 S100PBP TXLNG SORD ZNF141 PSMD8 STARD3 THYN1 TRIM25 TCF19 TSSK6 TCF7L2 ZNF710 TMEM86A TRAF6 UBIAD1 TMEM140 ZNHIT2 SMG1 TNFAIP8 SECISBP2 SLA TNIP1 TM2D1 SYK TSHZ1 YIPF1 VASH1 SPC25 YWHAH STK17B SPATA13 RFC4 TULP2 SSX2IP TIGD2 THUMPD2 ZMYM3 UBASH3B SLAMF1 TTLL3 TOMM70 SRCAP TUBB2A SLC35B4 WAPL TBCB SKI RUVBL2 SLC25A28 TOB1 SMIM3 SPAG1 USP18 SLCO3A1 TMEM60 SLC10A7 TMBIM1 ZXDB TP53INP1 SLC1A5 SMC6 ZKSCAN1 TRIB1 STXBP5 TRAF3 ST8SIA6 TBC1D14 SUCLA2 TBC1D17 TEX10 YTHDF2 TMF1 ZNF844 SLC50A1 SMCHD1 ST3GAL2 TBL3 WDR12 SLC35E3 SOD1 RORA USF3 TUBA3D TTYH2 TANC1 TPM2 SPRY1 SLC43A3 SRA1 SUSD3 SMYD2 SLC4A7 TBC1D8 UNC119 STIL TMEM63B TBP RPL13A SNRNP40 UTP14A SLC4A1AP SRP54 SLC7A7 STAMBP UBE2C ZC3H7B VAC14 SGK1 TTC28 USP42 TSPYL1 RHOT1 ZNF655 VPS50 SOCS3 SOAT2 SRD5A1 TRUB1 TPRA1 ZZEF1 UBA7 RFC5 ST8SIA1 TAP1 UCK1 SUOX SERPINE2 TBL2 TCF20 TTC39B TLR8 SMCO4 USP3 SMTN WDR77 WASHC3 TCTA VPS11 TLE3 TNFRSF1A UST RUNX3 WBP11 VSIG10 TUG1 SUMO2 SH3BGRL TRAFD1 YIPF6 ZNF852 SMARCC1 WWOX UNC5CL SH2B3 TMEM222 SVIL TCF12 SPAG5 SMARCD2 TEX30 WDFY2 UBR3 TWSG1 THAP12 TRAF1 SWSAP1 ZNF740 WWP2 PYCR1 TLR2 TIPE1 ZNF512 USP2 TUBA1A UBE2H TXNDC15 STOML2 STARD4 TUB TMEM216 TRIM11 TEDC1 S100A10 TRIM2 UCHL5 TEX9 TRIM34 TSC22D3 SLC39A9 TAF1D SMAD3 STK38 TPX2 XBP1 TYW5 THAP9 TARS2 SLC37A4 TSPAN32 ZNF799 TMEM79 TGM1 TUBB TAF9B ZNF443 ZYG11B SEH1L SRP14 TRIM33 UCP2 SLC9D1 SPRED2 STX12 TRIM13 ST6GALNAC4 VEGFA TBPL1 STT3B STAP1 TFAM SLBP ZBTB3 TRMT6 TM6SF1 TSPYL4 ZNF563 TMED2 TM2D3 ZNF264 TUBA4A YWHAQ SMIM30 ZNF281 SRPK1 TGFBR2 STX8 TIMM17B TCP11L2 SMG9 TRAPPC6A SRGAP3 THEM5 TESPA1 TENM1 TOP2A SMC4 ZNF518B STMN1 TDRKH TP53INP2 VPS37A SLC11A2 ZBTB7B PUS7 TNFSF12 SLC25A44 TUSC2 TBC1D13 SYNE1 SLC39A4 VAPA TSC22D1 TPD52 TNFSF9 TTC32 SYT5 VAMP5 SYPL1 SLC27A2 ZNF415 TMBIM6 TCOF1 TRIM21 TMEM63A TUBGCP4 TRAM2 TMEM143 THADA ZNF157 TMEM219 UBE2S USP39 TMEM165 TOX SLC9A5 TMTC3 SQLE SLC25A32 STK10 ZBTB10 RPA2 SRGN ZNF682 SERPINB8 TAOK3 ZFP30 VAV3 TSEN15 ZEB1 TMEM38A YTHDC1 TNFRSF8 SLC25A6 SMAD1 TRAT1 SLC38A10 TRIB2 TPK1 TBC1D4 TCF7 SP140 TXNRD1 ZHX1 TLE1 SDCBP UNC119B STRN4 TRAF3IP2 WDR7 YWHAB TIPIN SMARCAL1 ZFP36L2 TDRD7 TNFAIP3 THTPA TYROBP TAF2 UBA5 TESC SPC24 TMEM71 SNX15 WDR13 STYXL1 TAGAP SMIM7 SERPINB9 ZNF236 REEP5 USP27X SYTL3 SNRPD2 SYS1 SIAH2 TPCN1 SPOUT1 TMX1 SMIM14 ST3GAL6 TCTN2 TAOK1 TFG TTBK2 TRMT5 SMAP2 ST3GAL5 SMARCA5 SDC4 TDP1 SLAMF7 TRABD2A TANK THOP1 TTLL11 TRIM45 WDR44 SNX10 SHCBP1 SRPRA VIPR1 TTC7A SNAPIN TEC WDR33 STAU2 TRIM22 SSBP3 SNX30 TMLHE RRM2 WHAMM SNRNP25 TP53I13 TRMT61A ZNF395 TRIM44 TNF SLC25A53 TXLNA RNASEH2B SERINC3 WDR43 UQCRB TSPAN2 UBR5 RPA3 TET2 TIMELESS TLR1 SPIN1 VDR SLC35D1 SPAG9 TSSC4 WDR53 SAP30 YBX1 PSMD1 TOB2 SEL1L RPN1 UVRAG TMEM39A TLNRD1 YIPF3 TNFRSF10D TRUB2 SDHC TNIK SMAD5 SNTB2 SPNS3 TEX264 TTLL4 TFB2M SLC12A7 TRIM47 STMP1 ZBTB2 TMEM43 SNUPN TAB3 SLC5A3 TMEM183A RNF14 SYNJ1 STS ZNF274 TREML2 TRAF5 TBL1X UBE2D1 TGIF2 VILL SIK1 TARDBP RHD UNC45A SRM SYNRG TTK TEX2 SLC6A6 TNFRSF9 THAP4 STN1 TSGA10 XYLB SPINT2 SIPA1 SNAP23 SPCS2 TERF2 VWA5A SEC23A WDSUB1 STAT4 TLE4 TFEB SSRP1 SNRPD1 TMEM14A TCN2 ZNF438 TREM1 TESK2 TIMM23 TBXA2R TRIM37 TESK1 TOMM34 STAMBPL1 SOS2 TNFRSF18 TXNIP STK35 SPTSSA WDR45 RAD1 SUMF1 TMEM179B STIP1 TULP3 TMUB2
Column: BLOODA_ADV-2025-015894-mmc3.xlsx-Gene_Sets-Unnamed_153

Genes (526): ZFYVE9 UBXN4 RHOQ TMEM86B TOP2B TSPAN5 SNX3 SNF8 SYK UBTF TRIM33 TRAPPC1 SEPHS2 SOCS2 TEC SPPL2A ZPR1 SRSF11 ZNF569 TMEM230 UBE2B STIM1 ZC4H2 SNRNP25 ZNF322 ST3GAL5 TK2 TM6SF1 SSBP1 UBASH3B SLC9A8 TPD52 UBE3D UQCRB TOM1 TCTA SMYD2 YIPF4 TMEM80 TSG101 TRIP12 SLC15A3 SHMT2 TUBA1B SLFN12 TBL2 STRN4 TXNDC9 SRM TBC1D4 SYTL2 ST13 RHOT1 SLC35D4 TMA7 TRIM22 SNX1 TAS2R14 SRSF7 SMPD2 RRBP1 SUV39H1 ZMYM2 STT3B UBXN6 SLCO4A1 SIVA1 TRMT1 THUMPD2 TECR TRAPPC13 TOP1MT TCF7 TSHR STARD7 FASTKD4 TMEM201 SLIRP TNFAIP1 TRABD2A TXLNA TCF25 THAP7 VRK2 TWSG1 TMEM248 STARD4 SPRED2 SPATS2L WNT7A UTP15 ZNF296 SEC61B SNX5 UBFD1 TGFBRAP1 TNFSF14 VIRMA ZNF684 VCPKMT VPS39 TRAM2 SUSD6 TBX21 TBC1D19 SPOUT1 TNFRSF10B ZNF195 ZYG11B SAV1 ZNF490 TKT UBE2D2 SLAMF1 TRA2A SLC11A2 TGFBR2 STX17 VOPP1 ZBTB6 SENP6 TXNDC5 WDR37 TIPE2 SORL1 TUG1 SH3BP5 SPRTN USF2 TIMP1 TMEM64 ZFP36L2 ST8SIA6 ZNF589 TXNDC15 USP6NL SP100 WDR81 TMX3 SRSF1 TOB1 SEC24D TMEM138 TRADD TMEM267 ZNF880 VASP TFDP2 TMEM11 VPS37C TNFAIP3 STRAP RBM10 SYNRG UBA7 TUBG1 VCP TRAPPC6A SEC14L1 TSPYL2 SLC25A4 UQCRC2 SLC31A1 TSC22D1 TMEM177 SMIM3 SLC7A1 VDAC1 TAGLN2 SPIDR WDR77 STARD10 SMIM7 TRAK1 SDC4 TMBIM1 TBPL1 TIMP2 SNAP23 TRAF3IP2 SPG11 TOMM7 SRGN TMEM131 TYSND1 WDR74 ZC2HC1A SMC6 WDR19 TAF11 SNRNP70 THRA THAP4 VCAM1 UHRF1 WDR91 TBC1D7 ZNF606 TRIM14 SLC16A6 TIMELESS SNIP1 SPSB1 SIGMAR1 TUBB4B TEF TANC2 SRI TFEB SUDS3 SYNGR2 ZBP1 TUBE1 TCEAL1 PTPRA SAPCD2 TRIQK TRIM21 SF3B2 ZDHHC11 THYN1 UFD1 TTC39C TIMM50 TIMM8A THOC1 TTLL4 ST14 SLC38A10 USP20 YWHAE SPART STX5 TRMT112 UBE2I SLC29A1 TLR4 TMEM121 SIRT5 SULT1A1 SMCO4 SLC39A8 SLC25A14 ZNF444 VPS51 TDP2 SUSD1 VANGL1 SRBD1 TUT1 TPRA1 USF3 TSPAN2 STOML1 TCP11L2 TEX9 RNH1 TCERG1 SMIM20 S100A11 TOR3A TADA1 TRAT1 SLC18A2 TMEM181 TBC1D9B TVP23A TMCC3 SMC4 TACC1 SIK2 SLC25A11 TSPAN17 TMX4 TTC27 TMEM229B SLF1 TUBGCP4 XXYLT1 UBE2A TIPE1 UBAC2 TGFBI TSC1 VPS13B STK26 TIMM8B TMEM185B ZFP36L1 TMEM223 SLC39A14 TCIRG1 TRIO SLC44A1 TNFSF10 TULP4 TIMM10 TIMM21 TMEM116 TMEM39B SPOPL SFPQ TRIM46 SZRD1 TOMM40L UFL1 VAV3 SLC16A3 TSPYL4 TFPT TCF4 STK38 TSPAN14 SYNGR1 STK39 UCK2 THBS1 SREBF1 SLC12A7 UBE2T SOD1 TXNDC12 SYPL1 ZCCHC18 ZFP36 TRRAP TFDP1 TRAF4 STYXL1 UCHL5 TPST1 TIPARP STIP1 SPINT1 TRAM1 THOC7 SERPINH1 TGIF1 TSPAN32 SLC48A1 TBC1D31 ZNF32 TOR1AIP1 XRCC6 STAT4 SLC7A6 ZNF853 TP53BP2 SUCO SRRM1 SWI5 SPAG16 SPC24 RAB8B USP42 TCEAL9 TTC28 TUBB2A TESK2 VPS25 ZYX SNRNP40 TEX10 STX3 TRANK1 WSB1 TIRAP STX16 THEMIS SUCLG1 TGOLN2 ZNF629 TMEM154 RFC5 WDR54 WNT10B ZAP70 TRIM25 SPINT2 SREK1IP1 STYX SLC1A5 SLMAP TLE3 TMEM109 REX1BD SSR4 TMEM97 TEX2 STX6 TPST2 VAMP2 SLCO3A1 SSU72 YDJC STAU1 SMARCA2 RNF14 TUBA1A TRMT10C TLR1 TTK SETDB1 SORD SMAP1 TNFRSF8 VNN2 TNFRSF10D TMEM101 TTLL12 RPN1 SERPINE2 SLC35F2 RPP25L SLC25A53 ZCCHC7 ZBED4 TNFRSF1B USE1 TNRC6A SRRM2 TMEM63A STAP1 TPRG1L TNIK TRIM26 TXNIP TUFT1 SQOR SRD5A1 SUV39H2 SDF2 WBP1 TADA3 WASF1 SUB1 WFS1 UNC119B TAX1BP1 STXBP1 USP3 STRBP WDHD1 RAD51 S100A6 USP32 ZNF652 TSEN2 TM2D3 UBQLN1 TEX14 USP8 TPM2 TLR2 SNRK STMN1 TADA2A UQCR11 TPI1 TDP1 ZNF512B SNAP29 STK17B SLF2 ZNF343 TRIM35 TESMIN TM9SF1 TMEM106A YPEL2 TPM1 SLC7A5 SSBP4 SEC31B RIOX2 ZBTB17 TSPOAP1 SYMPK TNXB TMEM209 TCEA3 RPRD1B ST6GAL1 ZNF740 SMAD7 SLC25A6 SMYD3 TXN SSR3 UBE2G2 ZNF362 TDG SMARCD2 TTC3 TXN2 WDR53 UBE2J1 TDRD12 ULK2 TBP TBL1XR1 SV2A TSC22D3 TIMM17B RAD1 TES SMG6 UPP1 TTC7A TTBK2 TUBB6 TNKS YPEL4 SYTL3 USB1 SPOCK2 TDRD7 TMEM69 TOB2 THBS3 STRADB TIMM13 ZEB2 SQLE USP34 SSH2
Column: BLOODA_ADV-2025-015894-mmc3.xlsx-Gene_Sets-Unnamed_154

Genes (495): SEPHS1 ZNRF3 RAP1GDS1 TMEM33 SLC37A4 SEC31A TCEANC2 TLK2 TOR1B STT3A TRMT13 TIPARP ST13 TAF6 TBP TULP4 SLC46A1 UBALD1 TEC TAMM41 ST6GAL1 TMEM143 STK24 TSPAN4 ZC3H12A TNFRSF4 SPCS3 TKT SRSF9 TMCC2 SYK TMCO4 TPM4 THUMPD2 WDR82 TRIM5 TIMM17B SUCLA2 SEC24D SINHCAF TUBB2B SLC25A17 TRAK1 SF3A3 TAF9 TCF12 TMX4 S1PR5 UBE2E3 ZFP36L1 TWF1 STX5 VPS13D TRAPPC6B UBE2C RPA3 XYLT2 THRAP3 SDCBP2 VPS37B ZCCHC24 TEX264 UCP2 UBE2Z UBE3A STK17B ZNF841 VPS50 SNRPA1 TMEM120B RHOT1 ZNF682 VPS41 ST6GALNAC4 UBE2N WNT11 TLN2 SRSF1 THAP1 RNH1 UBR3 TSPAN5 TDP2 ZBTB21 UBE2D3 UFD1 TPD52 WSB2 TRAM2 UBFD1 SYAP1 TMEM150A SNAPC1 TSR1 SUCLG2 TFEC TRIM22 TPST2 TPST1 TMEM185A WDR48 STAT2 RPSA TRIM21 STARD9 TRAPPC10 ZSCAN26 SDCCAG8 YPEL5 ZNF384 UNC119 TRAPPC6A SSBP2 TBL1X TPRA1 VAMP7 TUFT1 TSPAN14 TLR1 ZNF35 SRSF4 SLC25A44 SYNE3 WNT10A TM9SF2 SMPDL3A TYMS TTLL12 TMEM88 VPS9D1 TMEM168 SSX2IP SMKR1 TIMM8A SPCS1 YPEL3 SPATC1L UQCRQ TOP1MT ZBTB1 TCP1 SNRPD3 SLC2A3 TIGAR ST8SIA6 ZNF358 TOPBP1 SRFBP1 SAMHD1 SMPD1 ZNF629 USF3 SPOCK2 TMBIM4 TCTN3 UBN1 SLC35A5 USP11 SLC43A3 TYSND1 TCF20 ZNHIT2 TIMM9 TMEM245 TG TP53RK SSH2 TNFAIP2 TNRC6C SKAP2 TXNIP UBR7 TSEN54 SP110 TATDN2 STK3 TACC1 TXNDC12 TMEM183A TTC39B TCF3 USP47 TM6SF1 SMARCAD1 TAPT1 SMC4 UVRAG TIMD4 SNUPN TSC22D2 ZNF506 SNIP1 SRGAP2 SOCS1 TAF1C STK40 UVSSA TOMM7 SUCLG1 TNFAIP3 TMEM131 RNPS1 TMEM126B SMU1 TACC3 SNX19 ZNF623 YIPF1 VAMP4 TMEM106A TEX9 USP51 SP140 TSPAN33 SPRY1 TARBP2 SMIM14 TCFL5 SMC6 RRM1 TMBIM1 TVP23B SLTM SUOX TEX261 UBASH3B SNX10 UGCG TMEM267 ZRANB3 TBX21 TIMM8B RABIF WDR46 TBL2 ZFAND2A SMIM19 RNASEH2B TMEM14C TOR2A SLCO3A1 THBS1 VEZT UBIAD1 TSN SLC30A1 SRSF3 TMEM229B TCERG1 TMEM131L SLC27A2 TAX1BP1 TRIM46 ZFPM1 TBC1D1 WDR27 SPTBN1 SS18 ZFHX3 UBE2T TLR7 U2AF1 SLCO4A1 SURF1 ZNF282 TMEM223 TXNL4A SOCS5 VPS35L TTYH3 THBD ZDHHC14 TGDS TGOLN2 TBC1D2B THOC5 SRD5A1 ZMYM4 ZNF879 TPP1 TECPR1 XPO1 S100A13 UBALD2 TSC22D1 TEX30 SMDT1 STRADB TMX1 SLC12A7 TNFAIP1 TLR4 TTC32 TRIP6 TWSG1 SNAPC3 ZNF571 SQOR SLC1A5 TNFRSF1A SPTSSA TREML2 TIMM13 UTP3 SNX25 ZBTB20 USE1 UPP1 SKA1 TNFSF10 TMEM184C SETD1B ST3GAL4 SLC39A4 SLC25A10 TMEM87A TKFC TET2 ZNF136 SRGN UFC1 TEP1 TBC1D31 STX8 TUBB2A USP30 TMEM107 SLU7 ZBTB18 SGSM3 TARS2 TPGS1 USP2 THOC2 SLC35E4 ST8SIA4 ZNF513 UBXN8 SLC7A8 TGFBR1 SPA17 TNFRSF1B SMCO4 VAV2 ZNF777 ZBTB41 ZKSCAN5 SEC23B ZMYND8 RAD54L TRIAP1 STMP1 SNX1 SND1 SREBF1 SUMO3 SLC44A1 WHAMM STAB1 TRAPPC11 SNX5 TUBGCP3 TTC31 ZBTB33 TMEM43 WDR26 VAT1 SOD2 STARD10 TBCEL TXN2 SRR TLN1 TXK TOP1 STX11 TRMT1L TOMM34 SNAP47 TIPE2 STAMBPL1 VAMP5 ZNF600 ZNF595 VILL SLC3A2 TXNDC11 SNRPD1 TK1 TINF2 ZNRF1 TMED10 USP18 RRM2 STX1A TNFRSF18 USP7 SUSD3 ZDHHC21 SLC2A6 URGCP SSRP1 RACGAP1 SLC16A7 SNTB2 ST8SIA1 SMAD1 TTC3 TGFBR2 SLC39A14 SYCE2 SPRED2 STOM VPS37C TEX10 SWAP70 TMEM243 YBX3 TIMELESS WASHC2A TTC17 SLC7A5 SMC2 TCHP SGCB ZNF208 SHMT1 TALDO1 TIAM1 UBE2E2 TTC28 TLCD1 TCF25 TIMM44 TMSB10 RBMXL1 TBCA UBE2A THYN1 SYCP2 XRCC5 TP53BP1 STK25 VSIR TBCCD1 TMCC3 TFPT STK38 TRAF1 ZBED3 SLK TRAPPC2 STARD4 TUBB4B ZFAND5 UPF2 SPC25 TLE1 TIPE1 SPDL1 TNRC6B SLC6A6 TRPV2 TAPBP RIOX2 TMEM140 ZNF582 ZFP14 TP53INP2 TBC1D22A TM7SF3 SUMF2 SMN1 TBC1D8 SLC7A1 UTP4 SPATA20 SNX16 WDR81 THRA ZBED1 TRIM68 TRIM11 TOE1 TUBB STAG2 TES TFB1M TAF10 TUBB6 UNG SUCO SWT1 TIMM10B SUN2
Column: BLOODA_ADV-2025-015894-mmc3.xlsx-Gene_Sets-Unnamed_155

Genes (490): ST3GAL6 SNRNP40 SLC30A1 TMCO1 TAOK2 TMEM87B WDR62 SSBP1 ZBTB37 SFT2D2 UBE2G1 UFL1 SUSD3 TFDP1 SSR3 TFG TXNL1 VBP1 ZC3H13 ZNF140 SMAD1 UQCR10 TMED9 SUPT3H TSPYL4 SMC2 TMEM191C SQLE STX6 TSPAN14 TMEM256 ZNF101 TXNL4A RRM1 ZBTB20 TMEM184B TMEM230 ZNF547 TMEM134 TRAPPC8 TEX14 TARDBP SOAT2 TMC6 TMEM102 TTC32 STOML2 TRIM41 TAMM41 SLC43A3 TATDN3 VEZF1 STAT1 TPR ZSWIM6 SNAPC5 TAP1 SLC25A32 TMEM38B STIL UBL3 TMC8 TIMM50 RBBP8 SRI ZC3H12A TMEM14C TBL2 TMBIM1 RPN1 TAB2 TNFSF8 TTC39C SLC16A6 TRAF1 TLE3 TMEM177 SNRPD1 RRP1B TRIM13 ZNF532 VCAM1 STK38 TNFAIP3 TRAF6 TCOF1 THOC7 TIMM8B THOC6 TNFSF10 TTC33 USP15 USF2 TXK ZSCAN18 SPON1 TESPA1 TRIM36 TPCN1 TCEAL9 TIMM10 TRIM44 UBOX5 STARD4 SRSF7 TMEM127 ZNF282 THOP1 TKT ZFP41 ST14 TECPR2 TRIP10 SRP72 TBL3 SEC61B UTP14A TDP2 SKAP1 TTC14 TRIB2 SLC12A2 TOMM40L TPRN ZNF592 TTN TLR6 SORD WARS2 TRPV2 YBX3 TP53BP1 TESK1 TAF5 SYTL2 TNFAIP1 RSU1 S100A10 WASHC3 RPA3 ZNF777 SPINT2 SMC6 SYF2 TRAPPC1 SMAD7 WDR45 UCK1 TOM1 ZNF740 UPP1 TBL1X SDHAF3 ZNF133 SPCS3 TRMT61A SAMHD1 RIOX2 TRIR SYT2 SYS1 TMEM209 RER1 ZBTB44 UBE2H STX2 STAMBP TRAT1 TADA3 TMCC3 TMEM170B TCTA ZC3H6 SYNPO2 SLC35A4 UBA7 TMEM131 SNRK SPTBN1 TMEM64 USP34 ZFYVE28 SNF8 SNX10 SPG7 TRADD ZNF395 TRAPPC6A UBE2E2 WNT10B TLN1 TEX30 TNIP1 UBP1 VPS26C TM9SF3 TRAFD1 YRDC SRRM1 USP33 TRAPPC13 USP6NL RFC3 THRA SLIRP TPT1 TBCB USP11 TMEM234 TTLL1 TSPAN31 SLC2A1 SND1 ZW10 ZGPAT SLC19A2 TDRD3 TMX4 SULF2 STK24 TOM1L2 SOCS6 SMURF1 SVIL TRABD2A SF3A1 STRBP TSN UBE2E3 THEM6 ZCCHC10 ZNF658 ZFAND5 SURF2 STOM XCL1 SNRPC TFAM VAV2 TALDO1 TRIM37 ZMYND8 SLCO4A1 THAP7 SMARCA2 USP25 SYTL3 ZCCHC3 SNX30 UBR4 TMEM71 SLC7A1 TEX264 WBP1 WDR37 SLC7A6 TMEM259 TSPAN13 TNK2 SNRPD3 WIPF1 SRP19 TOR4A UBE2J2 SSX2IP VAMP3 TMEM120B TMEM164 TFRC TCF7 THEMIS2 SMU1 YTHDC2 TBC1D10B TRIM22 TM9SF1 USP3 WDR54 SLC35F5 SSR2 STMN1 TPH1 TSFM VAMP4 SNAP29 UBASH3B SOAT1 SMCO4 VIPR1 ZNF589 ZDHHC13 TDRKH TMEM109 TSPAN3 ZMYM5 TNFSF9 UBE2L6 TLR2 SMARCB1 SMPD4 TUBB6 SQOR TMUB1 TBC1D22A TTK TYSND1 TPP1 RAD1 TAGLN2 ZBTB21 TMF1 SRM TRIM59 UCK2 UBQLN1 YOD1 ZNF76 VPS52 ROM1 SPAG4 UBXN4 STX1A ZBTB14 TFIP11 TMEM214 TULP4 SNUPN SH2D3C SGCB SVBP SPPL3 SSBP2 TLK1 ZBTB32 ZNF787 ZSCAN12 ZNF90 S100A4 TEF SLC25A53 SPSB2 TMEM205 STAG3 TIMP2 TBXA2R USF3 SMCR8 TGFB3 SLC29A1 TSC22D3 WDR7 TCF19 TIMM23 SEMA4A TXNIP ZFP64 TUBA1B TRIM45 SPRED2 TXNDC12 UPB1 TAP2 VAMP8 TPGS2 WDR20 STK4 ULK2 ZFAND3 TMEM219 UBR2 TUBB2B UBL5 THYN1 VPS11 SMPD1 USP53 SEC13 USP27X SEPHS1 UFC1 THUMPD1 TNFRSF4 VAMP2 TIMM22 TSC22D1 YTHDF3 TNFRSF9 REEP5 SSR4 TRUB1 SYAP1 TMX2 SMDT1 SSRP1 TET1 SLC9A9 TBL1XR1 SNX16 TDP1 TTC28 ZNF354C TRIM35 SPTLC1 STAP1 SMPDL3A USP44 USP48 SOWAHC VASP TWSG1 TBC1D31 STAG2 ZNF207 TRAF3 TACC3 STX7 WDR1 ZNF165 TM6SF1 TXNDC5 TLR8 TRIM24 TOP3A SNIP1 ZFP2 STAM2 SLC38A10 TUG1 UBA52 TMEM161B SNTB2 TUFT1 TXNDC11 ZDHHC3 UBE2D2 TNFAIP6 TMED10 TBC1D1 WDTC1 SGTA YIF1A SRXN1 TAB3 SLC31A1 TRIT1 TMEM119 TESK2 UBE2N RNASEH2B ZNF701 UTRN RNH1 TRAP1 UGCG ZFPM1 TKTL1 UNK UNC13D TPD52 USP16 TLR1 TKFC SMARCD2 TUBGCP4 TMEM183A UBN2 TGFBR2 ZNF641 SYNJ1 WDR19 SLC39A14 TSPYL1 TBCEL TONSL UBALD2 TAF6 TEP1 UBC VNN2 USP24 THEMIS STT3B ST13 SNX1 SPATS2L TMEM147 ZNF292 TNF TOR2A SLF1
Column: BLOODA_ADV-2025-015894-mmc3.xlsx-Gene_Sets-Unnamed_156

Genes (488): VAMP4 TMEM126A TGFB1 TNFSF9 TOPBP1 ZFPM1 SEMA4F ZFP36 TRIM46 TRAPPC4 TYROBP TLE3 TCF12 SLC30A5 SRP54 TOM1 VKORC1 SUB1 TDRD7 TOLLIP TM2D1 TLK1 TRIM14 UHRF1 WSB2 TMEM8B UNC5CL TMEM185A ZYG11B USP12 TMED4 TMEM71 TMCC1 WNK1 TOR1AIP1 TRAK1 RNASEH2B ZNF142 SLC46A3 SNRNP25 VCAM1 YWHAH ST8SIA1 STMN1 STARD7 ST3GAL6 STARD9 TELO2 TANK TRIM21 UBA6 TCEAL3 ZFP36L2 TGIF1 TPR TRAPPC5 SLC25A17 SNX24 SORL1 TRAF1 TTC32 SUPT4H1 UBR1 FYRD1 TREML2 TSPYL2 CDC50B STX16 TRIAP1 SUCLG1 TTC39C SNX18 WBP1 TRAPPC2 SNRPC TMEM87B VCL WASHC2A SRCAP RPA3 SNAPC1 UBQLN4 USP10 ZNF232 TCF3 RPN1 SMAD3 STAT4 ZFYVE28 SWAP70 TUBB2A TJP3 UST TAP1 VCP SUSD6 ZNF443 UTP20 TRAF5 TMTC2 TMEM167B SMIM30 ZSWIM1 SUSD1 TOR2A ZKSCAN1 TNFRSF11A ZBTB20 TFB2M SLC2A3 TMEM160 VCPKMT ZNF555 SVIL STK38 UBE2L6 SOD2 TOMM20 SLC35D4 WDCP TM9SF2 TRIM39 ZFYVE16 TAX1BP1 ZRANB1 WWC1 TLR3 TSKS SDHB SRGAP2 TNF SNRPG TPO TXN VSIG2 TMEM106C THYN1 SYS1 TUBD1 TCEA2 UBXN4 TNFAIP8 TTYH3 SNRPD1 ZNF189 YPEL2 WDR74 SLC35F2 TMEM176B SNX10 ULK2 SLIRP SLC44A1 STAP1 REPS1 ZFR TBC1D14 TNFRSF9 SPATA2 SMIM7 UFM1 ZFAND2A UBA5 TPD52 TNFRSF1A TRIM41 SRSF5 TRPC4AP TTC9C UFC1 TRMT10A SMPDL3A USP18 ZNF671 TOP1MT S100A6 TIAM1 ZNRF1 SPATS2L ZDHHC24 SPAG5 ZMAT3 TNFRSF4 TIMP1 SRSF6 ZNF165 UQCRQ TMEM176A SMAD7 ZCCHC4 TMX1 SNX33 RRM2 TMED5 TSPAN2 ULK3 SPRY2 TYW3 TAF4 TGOLN2 TUBE1 TCF4 TANC2 TMEM267 WAC UBASH3B TTC38 TMEM165 VDAC1 TTF1 UBE2M TMEM259 TCIRG1 YTHDF2 TMEM150A SRBD1 USP2 STK39 VILL XRCC2 TAF10 TPT1 TMEM184B WDR13 SUN1 UROS THADA XPNPEP1 TRIM35 UHRF2 UCP2 SNRPF TMEM156 TET1 VDR RRM1 SLC7A6 TMEM209 ZNF688 TAF13 TLR8 UCHL5 VEGFA TEX30 STXBP5 USP46 SFPQ TIPE2 STAG1 SEC63 TPI1 SMC3 TIPARP TAOK3 SLC3A2 TMEM63A SSNA1 SNAPC3 TRIO TEDC1 SMYD5 TXNRD3 SYNJ2BP UTRN ZEB1 TOP3B UNKL TSPYL4 ZFP41 TOP2A TTK TCOF1 S100A11 UBE2G2 TOR1AIP2 RSL24D1 VCPIP1 TLE4 TFAP2E TDRD12 ZCCHC2 TAPBP TMEM200A VPS26A ZNF787 TIMM44 STIM1 SOCS3 TNPO1 ST6GAL1 ZC3H12D SNAPC4 TFEB TRIM8 SELENOI TRAFD1 THAP4 USP30 UPB1 ZNF850 SRP68 USP37 TNFSF14 UNC119 TGFBR3 ZNF337 TPD52L2 ZNF785 TSEN2 STARD3NL SPTLC1 SPAG1 WNT7A TOB1 TSC22D1 USP25 RLN2 SLC47A1 SLFN11 TSPAN32 STT3B SNRK WSB1 TESC TMEM14C SPATA24 TMEM177 UBE2N TRAM1 SLC12A7 TFRC TECR TAGLN2 SSBP2 S100A10 TUBB2B STAT1 TMUB2 TLR6 TIMP2 TMCO1 TIPE1 ZC3HAV1 TMEM87A TMEM205 TCEANC2 TOB2 TMED8 SORD TRA2A TXNIP TMBIM1 ZHX1 VAV2 SMG6 SYNE1 TSC2 VMP1 TES ZNF658 RCC1L THAP2 ZAP70 ZBTB1 TTLL11 TRIB1 ZNF260 TIMELESS YRDC UBE2D1 TTC39B USP6NL TTLL5 VPS52 RAD50 UBE2E3 WHAMM SNX12 VOPP1 SREBF2 TWSG1 ZNF799 SS18L2 ZBED6 UTP15 TMEM208 TWF2 ZNF80 TNRC6B XYLB UCKL1 TMED1 STIP1 ZBTB16 TATDN3 THOC3 TIMM17A STX11 ZNF319 TGFBR2 TUBGCP4 SLC25A46 VPS41 SPG7 TRAF3IP2 TMEM138 ZPR1 TECPR2 VRK3 SMS TIMM21 TMEM258 TBL2 ZZEF1 TMEM245 TBC1D25 TIMM8B TNFAIP6 SMARCAL1 UBTD2 STIM2 SSX2IP TMEM131 TNRC18 TK1 TGFBRAP1 STK10 SPTLC2 TTN SSU72 TMEM243 VNN2 TUBB STIL ZMYND8 SHQ1 TRA2B TJP2 ZNF827 WAS UCN SQLE SELPLG SHMT1 SFXN1 USE1 UBE3A UBE2G1 TM2D2 SMG5 TEX10 TRIM23 TRIM45 STAU2 SLC7A5 TSC22D3 U2AF1L4 UBE4B WDR83 ZFYVE19 TFG WDFY2 TNIP1 SNIP1 SRGN SUN2 SNRNP40 TIRAP SPI1 SLC43A3 SLC25A6 TPRG1L TNFRSF25 THBD UPP1 RNFT1 ZSWIM6 TAPBPL WIPF1 TRIM33 TBX21 SPINT2 STXBP3 VWA5A TNFAIP3 TIPIN THAP11 SMAP1
Column: BLOODA_ADV-2025-015894-mmc3.xlsx-Gene_Sets-Unnamed_157

Paper: PMC12305223 (part 24 of 27)
